Paper: PMC11239721
Gene lists read by software from the paper's tables and supplementary files (Rummagene). Names were converted to human gene symbols, whatever the organism studied; row order is not kept.

Column: 432_2024_Article_5841.nxml-Table_1-Altered_gene
Genes (13): JAK1, ASXL1, CDH1, RB1, BRD4, CREBBP, MLH1, TP53, CTNNB1, ARID1A, PTCH1, BCORL1, RAF1
